Source: Rummagene, which extracts columns of genes from supplementary tables. Genes are given as human symbols even where the study used another organism, and not in the table's order.

Genes (6): DAP FASN HMGA1 MAP1B NES SUB1
Column: FEB4-15-647-s001.pdf-0-Gene_names

Genes (6): ACIN1 FASN MAP4 NUCLEOLIN SRRM2 TJP2
Column: FEB4-15-647-s001.pdf-1-Gene_names

Paper: PMC11961382
